Paper: PMC8635237
Source: Rummagene, which extracts columns of genes from supplementary tables. Genes are given as human symbols even where the study used another organism, and not in the table's order.

Column: fgene-12-752129.nxml--Protein_name
Caption: proteins (such as 40S ribosomal protein S6, 60S ribosomal protein L26) increased in MG.MSTN+/− (**Table 1**)  A partial list of the differentially expressed proteins involving extracellular matrix related proteins and ribosomal related in MG.MSTN+/− vs MG.WTCOL1A1COL1A2COL6A2COL6A3COL14A1COL3A1COL15A1LAMA2LAMA4LAMB1LAMC1LAMA5VTNRPS15RPS21RPS10RPS13RPS24RPS18RPS19RPS7RPS6RPS17RPS12RPS9RPS25RPS28MRPS27RPL22RPL26RPL27RPL31RPL35RPL24RPL23ARPL35ARPLP2RPL29RPL37ARPL28RPL6RPL13RPL7RPL7A
Genes (44): RPL27, COL6A2, RPL7, LAMB1, RPS28, COL15A1, RPL13, COL1A1, VTN, RPS15, COL1A2, RPL28, LAMA5, RPL31, RPL29, COL3A1, RPS7, RPS19, RPS10, RPL6, RPS21, RPL7A, RPL23A, RPLP2, LAMA2, RPS17, RPL22, RPS9, RPL24, RPS25, RPS18, COL14A1, RPS13, LAMA4, RPS6, RPL37A, RPS24, RPL35A, MRPS27, RPL26, RPL35, COL6A3, LAMC1, RPS12

Column: Table1.xlsx-MG_ZJY_vs_MG_WT_proteins-Gene_name
Caption: Click here for additional data file
Genes (296): CALD1, HMGB1, RPS15, TOMM5, MAP1B, BAG2, UBXN4, ATP6V1E1, ATP1B4, HNRNPA1, PSMD5, FSD2, RPL31, COL1A2, RPS9, PTMS, DCN, CAVIN4, RPL24, HNRNPU, VPS29, SRSF1, FLNB, SLC29A1, SNRPD2, PPP3CB, HMGN4, PREP, DIABLO, ASPH, RPL35A, LMNA, JCHAIN, CNN1, NUCB1, NUCLEOLIN, NDUFA8, PCNP, HNRNPK, RPS17, DDAH2, C1QB, EIF3J, RPLP2, GLO1, ARHGAP1, H1-2, DNAJC19, RSU1, C9, HDGF, RPS24, ATP5PF, BSG, NDUFB4, SYNPO2, AFDN, HSPB6, NDUFB1, HNRNPA2B1, MYL10, STX7, HMGN1, MYL6, LAMA2, RWDD1, RAB5C, FBLN5, EPB42, PRDX2, SSBP1, ART3, TMED10, CHMP4B, NDUFS4, SERBP1, G6PD, RALA, EEF1A1, BLVRB, CAT, H1-5, LDHA, GCLC, BCAP31, PABPC1, HRC, H1-3, NUCKS1, SERPINB6, RALB, COL3A1, RAB7A, LRRC59, LMNB1, RPL22, YWHAE, DAG1, NID1, HMGN3, CALU, HMGN2, PPP3R1, CALM1, ANP32A, CAPNS1, RPS12, RPL29, RRBP1, IGLL1, OCIAD1, ADIRF, DNAJB2, THYN1, MTDH, RNF123, MYL9, PHKG1, ALDH9A1, A2M, PFDN1, PTER, RPS19, RPS25, MYL11, MARCKS, H2AZ1, TPD52, ACTR1A, PRKCSH, RPL7A, L2HGDH, ACTN3, DPT, SET, PLBD1, RAB11B, SELENBP1, COL1A1, S100A13, C5, DBN1, GHITM, MCCC2, G3BP2, CALR, RPL6, ISOC1, OLFML1, H2BC5, MYBPH, SPTA1, RBMX, ECI2, RPL35, ADSS1, SMIM12, SLC4A1, ITGB1, MTAP, HSP90B1, LAMB1, AK1, VASP, ACP1, TMED2, COL14A1, FSCN1, LAMA4, USP13, ECHDC2, HMGB2, RPL27, PDCD5, HNRNPD, EPB41, FARSB, DDX17, MYH11, TAGLN, ATP5F1B, LAMC1, PTGES3, PIR, SERPINA5, FUS, RPL37A, MYOZ3, VPS37C, RPL28, RPS28, TPM4, PPP3CA, PABPN1, ACTR2, CTNND1, PHB2, PI16, NT5C1A, HYPK, UQCRB, ANXA5, TPM2, RAB1B, YBX3, SELENOH, VTN, PKIA, RPS10, SEPTIN7, ZFAND2B, ALDH1A1, HBB, RPS6, CNDP2, CCDC124, RPS7, TMPO, SORD, S100A11, S100A16, COL6A3, SLC25A13, SFPQ, SPTB, PPIB, RPS18, HBA1, COL15A1, CKAP4, CFL1, RPL7, RPL26, RPS13, TPD52L2, DUSP29, ENAH, MRPS27, H2AC15, GPI, CRIP2, HACD1, TMEM109, PPP2R2A, HSPG2, COL6A2, SMPX, RPL23A, SERF2, H1-4, ACAT1, LDB3, SERPINA7, NAXD, LAMA5, H2AX, RPL13, FBL, RPS21, EIF5A, H1-0, SLC16A3, TXNDC5, EDF1, HSPE1, LPCAT3, SCIN, PDK2, CASQ1, PTMA, H1-10, LACTB, ANK1, PTBP1, VAMP2, SZRD1, LMOD1, TFRC, MYL12A, CAVIN1, STOM, CD5L, CDV3, SCRN2, CAPRIN1, APEH, GSTM1, EFHD2, MPST, CA3, CAVIN2, RAB14, SAR1A, HOMER3, ME1, TIMM8A
